Paper: PMC11473802
Source: Rummagene, which extracts columns of genes from supplementary tables. Genes are given as human symbols even where the study used another organism, and not in the table's order.

Column: 41416_2024_Article_2829.nxml-Table_1-Protein_target
Genes (16): KIF5A, KIF5C, KIF5B, DYNC1I1, PLEKHM2, PLEKHM1, SPAG9, KLC2, DYNC1H1, LAMP1, ARL8A, ARF6, ARL8B, MAPK8IP3, DCTN1, KLC1

Column: 41416_2024_Article_2829.nxml-Table_2-Gene_target
Genes (19): HPRT1, DYNC1H1, KIF5B, KIF5A, KLC2, ARL8A, PIP4P1, KIF5C, ARL8B, DNAH5, SPAG9, ACTB, DCTN1, DYNC1I1, ARF6, KLC1, PLEKHM2, MAPK8IP3, GAPDH

Column: 41416_2024_Article_2829.nxml-Table_3-Gene_target
Genes (8): KIF5C, DYNC1I1, DYNC1H1, KIF5B, GAPDH, PLEKHM1, MAPK8IP3, PLEKHM2

Column: 41416_2024_Article_2829.nxml-Table_4-Target
Genes (16): DYNC1H1, KLC2, PLEKHM2, DYNC1I1, ARL8A, KIF5C, KLC1, KIF5A, PLEKHM1, ARF6, GAPDH, ARL8B, KIF5B, DCTN1, MAPK8IP3, SPAG9

Column: 41416_2024_Article_2829.nxml-Table_5-Protein; 41416_2024_2829_MOESM1_ESM.docx-5-Protein; 41416_2024_2829_MOESM1_ESM.docx-6-Protein; 41416_2024_2829_MOESM1_ESM.docx-7-Protein; 41416_2024_2829_MOESM1_ESM.docx-8-Protein; and 1 more
Genes (6): KLC2, MAPK8IP3, KIF5C, ARL8B, KLC1, SPAG9

Column: 41416_2024_2829_MOESM1_ESM.docx-0-mRNA; 41416_2024_2829_MOESM1_ESM.docx-13-siRNA
Genes (12): ARL8B, KLC1, KIF5B, ARL8A, DYNC1H1, KIF5C, DCTN1, ARF6, PLEKHM1, KIF5A, KLC2, DYNC1I1

Column: 41416_2024_2829_MOESM1_ESM.docx-1-mRNA
Genes (15): MAPK8IP3, DCTN1, PLEKHM2, KLC1, DYNC1I1, SPAG9, ARL8B, PIP4P1, KIF5A, PLEKHM1, KLC2, KIF5B, KIF5C, ARF6, ARL8A

Column: 41416_2024_2829_MOESM1_ESM.docx-2-Gene
Genes (12): DYNC1I1, ARL8A, PLEKHM1, DYNC1H1, ARL8B, PLEKHM2, DCTN1, SPAG9, ARF6, KIF5A, KLC1, KIF5C

Column: 41416_2024_2829_MOESM1_ESM.docx-3-Gene
Genes (15): SPAG9, ARF6, PIP4P1, KIF5B, DYNC1H1, DYNC1I1, KLC1, ARL8A, MAPK8IP3, KIF5C, DCTN1, PLEKHM1, PLEKHM2, KLC2, ARL8B

Column: 41416_2024_2829_MOESM1_ESM.docx-4-Unnamed_0
Genes (16): PLEKHM2, KLC2, KIF5C, PIP4P1, DYNC1H1, KLC1, ARL8A, KIF5A, MAPK8IP3, PLEKHM1, KIF5B, SPAG9, ARL8B, DCTN1, ARF6, DYNC1I1

Column: 41416_2024_2829_MOESM1_ESM.docx-10-AR_vs
Genes (39): ALG2, LAMTOR1, RAB7B, SNAPIN, DCTN3, ZFYVE27, MAPK8IP3, HOOK1, ARL8A, KIFBP, PLEKHM1, KIF16B, ARL8B, KLC2, LAMTOR2, ANK2, LAMTOR3, DYNC1H1, SPAG9, KIF1A, LAMTOR4, DYNC1LI1, KIF13A, BLOC1S2, DYNC1I1, FYCO1, KIF13B, HTT, DCTN6, KIF5C, DCTN5, KIF1B, BLOC1S1, ARF6, PLEKHM2, BICD1, DCTN2, RILPL2, DCTN4

Column: 41416_2024_2829_MOESM1_ESM.docx-11-Unnamed_0
Genes (13): SPAG9, KIF5C, ARL8A, DCTN1, PLEKHM1, MAPK8IP3, KIF5B, DYNC1H1, ARF6, ARL8B, PLEKHM2, KLC2, KLC1

Column: 41416_2024_2829_MOESM1_ESM.docx-12-Protein
Genes (9): PLEKHM1, DCTN1, KIF5C, KLC2, KLC1, KIF5B, ARL8B, DYNC1I1, ARF6

Column: 41416_2024_2829_MOESM2_ESM.xlsx-Co-expression_Stats_Benign-var1; 41416_2024_2829_MOESM2_ESM.xlsx-Co-expression_Stats_Benign-var2; 41416_2024_2829_MOESM2_ESM.xlsx-Co-expression_Stats_Pattern_3-var1; 41416_2024_2829_MOESM2_ESM.xlsx-Co-expression_Stats_Pattern_3-var2; 41416_2024_2829_MOESM2_ESM.xlsx-Co-expression_Stats_Pattern_4-var1; and 3 more
Genes (15): KLC2, ARL8B, ARL8A, PLEKHM1, DYNC1I1, KIF5A, DYNC1H1, KIF5B, PLEKHM2, KIF5C, MAPK8IP3, ARF6, KLC1, SPAG9, DCTN1
